Gene lists read by software from the paper's tables and supplementary files (Rummagene). Names were converted to human gene symbols, whatever the organism studied; row order is not kept.

Genes (9): AR, BRCA2, MLH1, MSH2, MSH6, PMS2, PTEN, RB1, TP53
Column: cro-2024-0017-0001-540419.nxml-Table_1-Gene

Paper: PMC11324272
